Gene lists read by software from the paper's tables and supplementary files (Rummagene). Names were converted to human gene symbols, whatever the organism studied; row order is not kept.

Genes (9): KITLG, PTCHD3, AR, THPO, STATH, SLC25A3, PTPRU, FOXK2, ATR
Column: v1.xml-Table_3-Acronymic

Paper: PMC6614035
